Paper: PMC9276582
Source: Rummagene, which extracts columns of genes from supplementary tables. Genes are given as human symbols even where the study used another organism, and not in the table's order.

Column: 210_2022_Article_2259.nxml--Name
Genes (5): CCN2, GAPDH, KRT19, LPAR1, LPAR3
